Paper: PMC11231990
Gene lists read by software from the paper's tables and supplementary files (Rummagene). Names were converted to human gene symbols, whatever the organism studied; row order is not kept.

Column: NIHMS2002501-supplement-Table_S1.docx-0-Gene_name
Genes (10): ABCG2, ALDH1A1, AR, ATP7A, ATP7B, BMP4, GAPDH, SLC31A1, SOD1, VEGFA
